Paper: PMC4123870
Source: Rummagene, which extracts columns of genes from supplementary tables. Genes are given as human symbols even where the study used another organism, and not in the table's order.

Column: v1.xml-Table_1-Gene_symbol
Genes (16): CAV1, COL1A2, DCN, ENG, FASLG, IL10, IL1A, IL5, LOX, MMP3, MMP9, PLAU, SERPINA1, SMAD3, TGIF1, THBS2
